Paper: PMC5456617
Source: Rummagene, which extracts columns of genes from supplementary tables. Genes are given as human symbols even where the study used another organism, and not in the table's order.

Column: materials-09-00813-s001.docx-5-State; materials-09-00813-s001.docx-6-State
Caption: Click here for additional data file
Genes (18): RPS24, RPS18, RPS23, RPS26, FAU, RPS15, RPS19, RPS17, RPS27, RPS20, RPS16, RPS28, PSMD1, RPS21, RPS13, RPS5, RPS29, RPS25
